Paper: PMC7982177
Gene lists read by software from the paper's tables and supplementary files (Rummagene). Names were converted to human gene symbols, whatever the organism studied; row order is not kept.

Column: medi-100-e24769-s007.docx-0-Gene_name
Caption: Supplemental Digital Content
Genes (71): MRPS17, ADAM17, RBL2, GOLGA3, RNF181, KPNB1, PHB1, SCUBE2, USP39, PMVK, KDR, FEN1, TUBG1, ZEB2, UBE2W, CDCA5, RIC8A, BPTF, PAK1, DRG2, ZFP36L2, ZNF3, EHMT1, WNT2, MRGPRF, GFI1, DIAPH1, TULP3, SPC24, HNRNPD, OR5M10, ACTR10, LHX6, FOXP1, ANXA9, CFB, CAPN7, PLEKHM1, SBF2, GNAI2, GJC3, RNF38, GOLGA2, ZNF282, CD70, LY6G6C, APOF, SF3A3, IGF2R, LPIN3, CHCHD1, CABIN1, SIPA1, DNAJC10, CCHCR1, COQ10A, MAD2L1, RBM12, CCDC97, PECAM1, SEMA3F, ERAL1, AIG1, PTPN11, XPO6, MAN2A2, CAMP, SMARCA5, DDX60, ATMIN, UBE2H

Column: medi-100-e24769-s008.docx-0-Gene_name
Caption: Supplemental Digital Content
Genes (113): TCTA, ABCG8, SNF8, LDLR, APOE, MAP3K1, BMAL1, HERPUD1, SRR, LPL, STN1, TBX20, GIP, VAMP5, EXOC6, CDKN2A, PLG, CDKN2B, GGCX, MORF4L1, FES, CELSR2, LIPA, FCHO1, IGF2R, PLPP3, BCAP29, RAI1, DHX58, CYP46A1, EDNRA, ATXN2, RNF4, XKR4, HSPB9, BCAS3, RHOA, NBEAL1, GEM, AMT, SNRPD2, HSF2BP, CORO6, SKI, CTAGE1, SMARCA4, SMAD3, PECAM1, TGFB1, TOMM40, USP43, TCF21, MPHOSPH10, APOC4, RASD1, TMEM170A, SKIC2, FURIN, NEK9, THADA, POC1B, APOB, CABIN1, B9D2, CYP17A1, COL4A1, KAT2A, CTRB1, JCAD, SMG6, NUMB, CCDC97, GUCY1A1, RAB5C, FBXO15, MAT2A, SH2B3, PHACTR1, PSRC1, BCAR1, HDGFL1, HMOX1, CTRB2, APOC1, PHB1, MAD2L1, IL6R, ZNF827, CFB, COL4A2, ATP2B1, ZEB2, KCNJ13, LPA, TRIM22, FGD5, ADAMTS7, LINGO4, AIDA, HHIPL1, CFDP1, MIA3, HTRA1, AS3MT, WDR12, HNF1A, VAMP8, SF3A3, ANKRD13B, GALNT4, SLC22A3, MRAS, ABCG5

Column: medi-100-e24769-s001.docx-0-Gene
Caption: Supplemental Digital Content
Genes (615): JARID2, ZNF497, KHDRBS1, APOBEC3B, MAZ, CCL3L3, ARRB2, KLF8, LIPJ, SCYL2, SEMA3F, LAPTM5, OGFR, ATG3, SELENOO, ATMIN, REN, RPL22, RABGGTB, GPR26, CCDC63, HYCC2, SHH, ZCCHC17, PTMS, SERPINB5, MAGEL2, KBTBD8, ADCY10, FKBP2, EWSR1, OR2AG2, MTM1, THAP7, RPS19, TCHP, CAPN13, PDPK1, CYC1, MTCP1, CR1, CHM, SRSF1, TMEM170A, GOPC, TRIML2, CHIC2, ONECUT2, BPTF, NSD3, GPR82, TRIM21, INPP4A, MAP3K1, TBL1X, CABIN1, TEX101, LHFPL4, SQSTM1, CHKA, B4GALT3, MAN2A2, DHRS7B, ASXL1, ADAM10, RECQL4, CCDC106, PCED1B, RTN3, GOLGA2, TSPAN10, EIF4EBP1, DNAJC1, RPL9, DPM2, CKAP4, CBX5, SF3A3, HOXB1, ZNG1A, MICU2, DIAPH1, LRRC58, WNT16, H2AC18, CLDN18, BCL2A1, KDR, MS4A7, GRSF1, RPS6KA5, PPP4R1, FARSB, PPTC7, MTPN, LHX6, SSR4, ZNF655, NFKBIB, RPL7, ZNF620, DPPA2, CLUL1, PF4, HNRNPR, EXOC6, TNRC6B, PRUNE2, TXNDC15, SAE1, RAB4B, IRS2, NME9, HPCAL4, VPS36, DDX60, ATF7IP2, SULT1A3, GARIN4, GABARAP, PIDD1, CNIH2, MAN2A1, HMOX1, CFB, PPP1CA, LCA5, MDC1, VPS50, HERPUD1, NUMB, SLC4A5, SLCO2B1, SLC2A1, SNTB1, ACTR10, SLC25A42, NISCH, ATP1B2, PCTP, PECAM1, NDRG4, FNBP4, TSG101, SLC30A9, PPP2R2D, CCT4, CDC42BPA, HNRNPD, TMEM126A, DTWD1, ADAP2, RIT1, INSL3, TMEM59, EPS15L1, CCNT1, ZFP36L2, PTPN2, ATP6V0A2, CRX, MGA, RBM11, ZNF789, ZMAT2, REEP4, LIMK2, C3, SEMG1, FDX2, GNG3, PRPF38B, ADD3, MRPS35, FST, CCDC97, TRIM39, MAFB, OR5M10, HLA-DRA, KLHL22, GPSM3, SCPEP1, NUP88, SETD6, ELMOD2, ANXA9, EP400, CHD7, GOLT1B, ZNF654, BRD9, KMT2E, HINT3, SAT1, STT3A, NOL8, NEUROG3, NFIL3, TBPL1, PWWP2B, B3GAT3, MTDH, EXOC1, SCAF11, RGS13, SLFN12, GJB3, SDSL, SIPA1, DNAJC24, P4HA1, TESK1, EPRS1, ERGIC3, TMSB10, ZC3HAV1, MRPL22, SRSF8, MRPS17, DNAJC10, SBF2, ABHD8, SH2D5, CCHCR1, PHF20L1, KRTAP5-11, MSI1, FREM2, BPHL, TXNDC2, CASZ1, SLC27A1, CCL3L1, CIDEA, MYD88, TSC1, MACF1, PTPRH, TCOF1, REXO1, HSFX1, DHFR2, PABPC4, DCP1A, PLEKHO2, UBQLN2, TTC31, GABPA, ASTN2, NFYC, KLHDC8A, HHEX, EHMT1, RNF4, AVPR1B, PDE7B, IGBP1, PCM1, SUCLA2, EIF3M, BCL6B, ZSCAN32, ADIG, NOP14, ACTR6, ARMCX5, DGAT2, IL17RA, DAZAP2, GOLGA3, IMPACT, GOLGA8F, RB1CC1, SH3BGRL, TUBGCP6, TALDO1, SLC25A3, SPC24, CYTH2, STAU1, GPR173, CAMP, POU3F4, GSDMB, ALYREF, LPIN3, ASTL, COQ10A, GNS, FBXO4, LBR, TULP3, PMVK, PRR19, CHMP2A, SLC50A1, RPL39, PRAMEF5, MATN2, NCAPG, MBD6, MOCS1, BAD, SCYL3, VMP1, YBX1, HNRNPU, RBM12, AP1S2, TFE3, DVL2, NUDT21, GZMK, TMED8, ELAC1, INTS7, CRTC2, SPMIP8, AK3, SERINC1, DHX29, PTS, BOLA2, GALNT6, NDUFV2, DGAT1, ZFYVE21, VPS13B, LOXL3, KLHDC8B, PBX2, ADAM17, CPSF2, KEAP1, CCNG1, APOOL, TCERG1, ARL14, SLC19A1, DOLPP1, SLC35B2, G0S2, WDR26, RBL2, MID2, PRKAR2B, NBPF10, CMTM7, ATP5MC2, NDUFAF7, RASA1, STXBP3, TIMP1, SYF2, ARMCX3, SPCS2, ESYT1, CT47A7, KCNIP2, AHCYL2, DYNC1LI2, CFI, ZNF701, MYEF2, LRRC40, PRMT1, ZNF3, AIG1, FBXW2, RPL27A, MAGEH1, ZP1, JOSD1, ACY1, EIF4A3, EREG, ADGRG3, PITPNM2, INTS9, SOX4, PSMC6, TNFRSF14, DENND1C, SHQ1, TMEM135, SCEL, KPNA3, PFKFB3, MRPS18A, PRPSAP1, CHCHD3, CDC14A, GPAM, PIM2, PTP4A1, UBE2W, DDI2, CHPF2, SBNO2, DYNLT3, ENO1, RIOK1, PTPN11, MANF, SULT1A1, PREP, KDM5D, MED1, KPNB1, SLC25A20, PAIP2, FBXO11, ZEB2, RNF181, GAPDH, ANAPC11, ACMSD, CD70, CHCHD1, MAN1A1, USP3, SMARCAD1, ADRA2B, HSPB2, SCHIP1, SCML2, ARHGEF11, RB1, SRRT, ATP6V1B1, ZNF98, TAOK1, MPND, ZNF133, CFL1, SLC30A1, RAB5B, UQCRFS1, H3C12, PPP1R21, ANGPTL2, NUP155, MRGPRF, LDHA, RPS15, XPO1, CMKLR2, SMARCA5, ZNF282, RAB5A, GFUS, CDK5, ABR, NUBP1, HADHB, PIPOX, SCUBE2, SSR2, HNRNPUL2, MIB2, SESN1, SDHD, PAK1, AQP9, RHOBTB1, ERAL1, CNNM4, KIF3B, ZBTB34, GPR101, SNAP23, SSX4B, VTI1B, FEN1, CHD4, VAC14, RAPSN, USP39, EMG1, LONRF1, PPIE, GPC4, DCAF7, ATP6V0E1, ZNF7, FFAR2, PRY2, C5AR1, PPM1K, RHOT1, ZNF446, PIGH, UBE2H, TRIM69, CYP2R1, PPP1R2, TUBG1, CYBA, PCID2, FUBP3, USP13, CCDC8, TICAM2, SCAMP3, DRG2, OXGR1, RPS6KC1, ANKRD36B, CAPN7, H2AC11, DAPK2, ETF1, SHC3, XPO6, PIN1, RBM42, AGO3, FMNL3, MAGED1, TRIP12, TRMT1, MAD2L1, PMPCB, ZNF17, GNAI2, RNF38, GLCE, CCDC126, NOL11, TSSK6, PRPS1, SEMA6B, PHB1, CCDC89, PSMC2, TMED2, PDE6D, POGK, PPP2R1A, CDC40, MATR3, PIK3CA, B9D1, COX18, FATE1, NFE2, RIC8A, SEC61B, MAOA, LIN28B, KARS1, CDCA5, ZRSR2, MARCKSL1, DLGAP4, FOXP1, SNX14, HAUS7, PIGC, NRAS, ACAT2, ANKRD11, ACSL4, KDM2B, FDXR, PABIR2, UNC5CL, COXFA4, KRTAP10-8, UFC1, GBP4, SRP14, LY6G6C, PDIK1L, PTP4A2, GJC3, GFI1, ARMCX6, WNT2, TUT1, KATNB1, COPG1, APOF, DESI1, SCLY, PYCARD, SF3B2, PIGA, P2RY13, VIT, NABP2, DLG1, PDE2A, CEPT1, UBB, PNMA1, RPUSD1, RPL15, ZNF384, EFR3A, SEC22A, PCNP, UCK2, PEX5, TRMT13, PAN3, TBC1D14, PI4K2B, ADAT3, FCGR2C, PLEKHM1, IGF2R, SREK1, TMPRSS7

Column: medi-100-e24769-s009.docx-0-Gene_name
Caption: Supplemental Digital Content
Genes (29): GABARAP, SLC35B2, PSMC6, LY6G6C, MRPS35, MAGEH1, RPL27A, DENND1C, SUCLA2, MRPS17, RAPSN, TMEM59, PRKAR2B, SPMIP8, HMOX1, GPR173, MAGEL2, CHCHD1, UNC5CL, UQCRFS1, PPP2R1A, MSI1, ZP1, FREM2, LIN28B, PI4K2B, TUBG1, SCML2, MARCKSL1
